Paper: PMC11118424 (part 10 of 10)
Source: Rummagene, which extracts columns of genes from supplementary tables. Genes are given as human symbols even where the study used another organism, and not in the table's order.

Column: media-1.xlsx-UpsetR_results-Unnamed_23
Genes (2090): A2M AARS1 AARSD1 ABCC1 ABCC4 ABCD3 ABCE1 ABCF2 ABHD14B ABHD16A ABI1 ABI3BP ABLIM3 ABR ACAA1 ACAA2 ACADL ACADVL ACAT1 ACAT2 ACLY ACO1 ACO2 ACOT13 ACOT2 ACOT7 ACOT9 ACOX1 ACP1 ACSL3 ACSS2 ACTA1 ACTC1 ACTN3 ACTN4 ACTR1A ACTR1B ACTR3 ADAM10 ADAM23 ADAMTS1 ADAMTS13 ADAMTS2 ADAMTS5 ADAMTSL1 ADAMTSL4 ADCY9 ADCYAP1R1 ADD1 ADD3 ADGRG1 ADGRL2 ADI1 ADIRF ADK ADPGK ADRM1 ADSS2 AEBP1 AFAP1 AFG3L2 AFP AGL AGPAT1 AGPS AGRN AHCY AHCYL1 AHNAK AHSA1 AHSG AIDA AIFM1 AIMP1 AIP AK1 AK2 AK3 AK4 AKAP12 AKR1A1 AKR1C1 AKR1C3 AKR7A2 AKT1 ALAD ALB ALCAM ALDH16A1 ALDH18A1 ALDH1B1 ALDH1L1 ALDH1L2 ALDH3B1 ALDH4A1 ALDH7A1 ALDOA ALDOB ALG5 ALOX12 AMD1 AMPD2 ANGPT1 ANGPTL2 ANGPTL4 ANGPTL6 ANK1 ANKFY1 ANKRD13A ANKRD28 ANKRD45 ANO6 ANP32B ANPEP ANTXR1 ANTXR2 ANXA1 ANXA2 ANXA4 ANXA5 ANXA6 AP1B1 AP2A1 AP2A2 AP2B1 AP2M1 AP3B1 AP3S1 APBB1IP APCS APEH APLNR APMAP APOA1 APOBR APOC1 APOC3 APOE APOF APOL1 APOL2 APOM APPL2 AQP4 ARAF ARAP1 ARCN1 ARF4 ARF6 ARFGAP1 ARFGAP2 ARG1 ARHGAP17 ARHGAP35 ARHGAP4 ARHGAP45 ARHGAP6 ARHGDIA ARHGDIB ARHGEF1 ARHGEF10 ARHGEF17 ARIH1 ARL15 ARL3 ARL6IP4 ARL6IP5 ARPC1B ARPC2 ARPC3 ARPC4-TTLL3 ARPC5 ARRB1 ASAH1 ASAP1 ASL ASMTL ASNS ASPH ASS1 ATAD3A ATAD3B ATG3 ATIC ATL3 ATOX1 ATP11B ATP11C ATP13A1 ATP13A3 ATP1A1 ATP1B3 ATP2A3 ATP2B1 ATP2B4 ATP2C1 ATP5F1A ATP5F1B ATP5F1C ATP5F1D ATP5IF1 ATP5MF-PTCD1 ATP5MG ATP5MJ ATP5PB ATP5PD ATP5PF ATP5PO ATP6V0D1 ATP6V1B2 ATP6V1H ATP8A1 ATRN ATXN10 ATXN2 B2M B4GALT1 BABAM1 BAG2 BAG3 BAG5 BAG6 BAIAP2L1 BAK1 BAX BBOX1 BCAP29 BCAP31 BCAT2 BCS1L BDH2 BICD2 BID BLVRB BPNT1 BRD10 BRK1 BSG BST1 BTF3 BTK BTN2A1 BZW1 C11orf68 C12orf75 C1GALT1C1 C1QA C1QB C1QBP C1QC C1QTNF5 C1R C1S C3 C4A C4B C4BPA C4BPB C5 C6 C6orf120 C7 C8A C8B C8G C9 CA13 CA2 CA3 CA8 CACHD1 CACNA2D1 CACYBP CADM1 CALCOCO2 CALD1 CALR CALU CAMK1 CAMK2D CAMP CAND1 CANX CAP1 CAPG CAPN2 CAPRIN1 CAPS CAPZB CARM1 CARMIL1 CARS2 CASP3 CAST CAV1 CAVIN1 CAVIN2 CAVIN3 CBFB CBR1 CBS CCDC25 CCDC47 CCDC85B CCL5 CCN1 CCNYL1 CCT2 CCT3 CCT5 CCT6A CCT8 CD109 CD180 CD226 CD248 CD34 CD36 CD37 CD40 CD44 CD47 CD5L CD9 CD99L2 CDC42 CDC50A CDH11 CDH13 CDH2 CDH20 CDH5 CDH6 CDIPT CDK5 CDK5RAP3 CEMIP CEMIP2 CEP63 CERCAM CERT1 CETP CFDP1 CFH CFHR1 CFHR2 CFHR3 CFHR5 CFL1 CFL2 CFP CGGBP1 CHCHD3 CHGA CHIA CHMP1A CHMP3 CHMP4B CHMP6 CHORDC1 CHP1 CHST6 CHUK CIAO1 CIAO2B CIB1 CISD2 CKAP4 CKB CLDN10 CLDN3 CLDN5 CLDND1 CLEC11A CLEC1B CLIC1 CLIC4 CLINT1 CLIP1 CLMP CLPTM1 CLTA CLTB CLTC CLU CMBL CMIP CMPK1 CMTM5 CNBP CNDP1 CNN2 CNN3 CNOT12 CNP CNRIP1 CNTN1 COASY COL10A1 COL11A1 COL1A1 COL1A2 COL23A1 COL25A1 COLEC10 COLEC11 COLGALT1 COMMD8 COMP COMT COPA COPB1 COPB2 COPE COPS2 COPS3 COPS4 COPS5 COPS6 COPS7A COPS7B COPS8 COPZ1 CORO1A CORO1B CORO1C CORO7 COTL1 COX4I1 COX5B COX6B1 COX7A1 COXFA4 CP CPN1 CPNE3 CPNE8 CPT1A CPT2 CRABP1 CRAT CRELD1 CRIP2 CRTAC1 CRTAP CRYAB CRYL1 CRYZ CS CSDE1 CSE1L CSK CSNK2B CSRP1 CST3 CSTA CSTB CTBP2 CTDSP1 CTHRC1 CTNNA1 CTNND1 CTPS1 CTPS2 CTSA CTSB CTSL CTSS CTSZ CTTN CUL2 CUL3 CUL4B CUTA CXCL14 CXCR4 CYB561 CYB5B CYB5R3 CYBB CYC1 CYFIP1 CYP1B1 CYP4F11 DAB2 DAD1 DAG1 DARS1 DBI DBN1 DBNL DCAF7 DCPH1 DCTN1 DCTN2 DCTN5 DDAH1 DDAH2 DDB1 DDR2 DDT DDX1 DDX19B DDX3X DDX3Y DDX5 DECR1 DECR2 DEK DENND3 DENND4C DERA DERL2 DGKA DGKG DHCR7 DHRS7 DHX29 DIAPH1 DLG1 DMBT1 DNAJA2 DNAJB11 DNAJB4 DNAJC10 DNAJC12 DNAJC13 DNAJC5 DNAJC7 DNASE1L1 DNM1 DNM2 DNPH1 DOCK11 DOCK2 DOCK7 DOK2 DOK3 DPM1 DPP3 DPP4 DPP9 DPYD DPYS DPYSL2 DPYSL3 DRC4 DRG1 DSC1 DST DSTN DTNA DTYMK DUSP23 DUSP26 DYNC1H1 DYNC1I2 DYNC1LI2 DYNLL1 DYNLT1 ECE1 ECH1 ECHDC1 ECHS1 ECM1 ECPAS EDC4 EEA1 EEF1A1 EEF1D EEF1G EEF2 EFEMP1 EFEMP2 EFHD2 EGFR EHBP1L1 EHD2 EHD3 EHD4 EIF1AY EIF2B1 EIF2B3 EIF2B4 EIF2S2 EIF2S3 EIF3A EIF3B EIF3C EIF3D EIF3E EIF3F EIF3H EIF3K EIF3M EIF4A1 EIF4G3 EIF5 EIF5A EIF5B EIF6 ELK1 ELMO1 ELMO2 ELMOD2 ELOB ELOC EMC1 EMC2 EMC3 EMC7 EMILIN1 EML2 EML3 EML4 ENAH ENDOD1 ENTPD2 EPB41L2 EPHA2 EPHX1 EPN1 EPRS1 EPS15 EPS8 EPS8L2 ERBIN ERGIC1 ERGIC3 ERLIN1 ERLIN2 ERO1A ERP29 ERP44 ESAM ESYT1 ETFA ETFDH EVA1B EXOC3 EXOC4 EXOC5 EXOC7 EXT1 EZR F10 F11 F11R F13A1 F2 F2R F7 FABP1 FABP5 FABP7 FAF2 FAH FAM107A FAM114A1 FAM120A FAM199X FAM3C FAP FASTKD4 FBLN1 FBP1 FCER1G FCGBP FCGR2C FCN2 FCN3 FECH FERMT2 FERMT3 FGA FGB FGF1 FGG FGL2 FH FHL1 FHL2 FHL3 FHOD1 FIS1 FKBP10 FKBP11 FKBP2 FKBP3 FKBP4 FKBP9 FKRP FLII FLNB FLNC FLOT1 FLOT2 FLT1 FMNL3 FMOD FN3K FN3KRP FOCAD FRMD6 FRMD8 FRZB FSCN1 FST FSTL1 FTL FYB1 FYN G3BP1 GADD45GIP1 GALK1 GALNT1 GALNT2 GALNT5 GANAB GAPVD1 GBA1 GBE1 GBP1 GC GCA GCDH GCLM GCN1 GDF10 GDI1 GDI2 GET3 GFAP GFM1 GFPT1 GFUS GGT1 GID4 GIPC1 GIT1 GJA1 GLG1 GLIPR1 GLOD4 GLRX GLRX3 GLS GLTP GLUD1 GMDS GMFB GMPR GNA11 GNAI1 GNAI3 GNAQ GNAS GNAZ GNB4 GNE GNG12 GNL1 GNPNAT1 GOLGA3 GOLM1 GOLPH3 GOT1 GP1BB GP5 GP6 GP9 GPC4 GPC5 GPI GPLD1 GPNMB GPR108 GPRC5B GPS1 GPX1 GPX3 GPX8 GRB2 GRHPR GRK6 GRN GRPEL1 GSDME GSN GSPT1 GSS GSTK1 GSTO1 GSTP1 GTPBP2 GUCY1B1 GUK1 GYG1 GYG2 GYPC H2BC11 HABP2 HACD3 HACL1 HACL2 HADH HADHA HADHB HAPLN1 HARS1 HAS1 HBA1 HDGF HDLBP HEATR5A HEBP1 HEBP2 HECTD3 HEPACAM HERC1 HERC4 HEXA HEXB HGF HGFAC HIBADH HIBCH HINT1 HINT3 HK1 HK2 HLA-B HLA-DRA HLA-DRB1 HM13 HMGN2 HMGN5 HMOX2 HNMT HNRNPAB HNRNPC HNRNPD HNRNPF HNRNPH1 HNRNPH3 HNRNPK HNRNPL HNRNPM HNRNPR HP HPCAL1 HPR HPSE HSD17B10 HSD17B11 HSD17B12 HSD17B4 HSDL2 HSP90AA1 HSP90AB1 HSP90B1 HSPA2 HSPA4 HSPA5 HSPA8 HSPA9 HSPB1 HSPB2 HSPB6 HSPB8 HSPBP1 HSPD1 HSPH1 HTATIP2 HTRA1 HTT HUWE1 HVCN1 HYCC1 HYOU1 IARS1 IARS2 ICAM1 IDE IDH1 IDH3A IDH3B IER3IP1 IFI30 IGBP1 IGF1 IGF2 IGF2BP2 IGF2R IGFALS IGFBP2 IGFBP5 IGFBP6 IGLL5 IKBIP IKBKB IKBKG IL1RAP IL6ST ILK IMMT IMPDH1 IMPDH2 INHBC IPO4 IPO5 IPO7 IQGAP1 IQGAP2 ISLR ISOC2 IST1 ISYNA1 ITGA1 ITGA2B ITGA3 ITGA4 ITGA5 ITGA6 ITGA7 ITGAL ITGAX ITGB1 ITGB2 ITGB3 ITGBL1 ITIH2 ITIH3 ITIH4 ITPA ITPKB ITPR2 ITPRID2 IVD JAK1 JAM3 JCHAIN KALRN KARS1 KCNA3 KCNMA1 KDSR KHDRBS1 KIAA0513 KIDINS220 KIF13B KIF23 KIF2A KIF5B KLC2 KLKB1 KPNA3 KPNA4 KPNA6 KPNB1 KRT14 KRT6A KRT7 KYAT3 L3HYPDH LACTB LAMA1 LAMB1 LAMP1 LAMP2 LARS1 LASP1 LBP LCP1 LDHA LDLR LEPROT LGALS1 LGALS3 LGALS3BP LHFPL2 LIMA1 LIMS1 LIMS2 LIN7A LLGL1 LMAN1 LMAN2 LMBRD2 LMCD1 LMF2 LMNA LMNB1 LMO7 LNPEP LNPK LOC102724971 LONP1 LOX LPAR1 LPIN1 LPL LPP LRBA LRCH3 LRP1 LRPAP1 LRPPRC LRRC17 LRRC59 LRSAM1 LSM12 LSP1 LTA4H LTBP1 LTF LUC7L3 LUM LY6G6F LYN LYPLA1 LYPLAL1 LYZ LZIC M6PR MACF1 MAGT1 MAN1A1 MAN2C1 MANF MAOB MAP1A MAP1B MAP1LC3B2 MAP2K1 MAP2K2 MAP3K5 MAP4 MAP4K2 MAP4K4 MAPKAPK2 MAPRE2 MAPT MASP1 MASP2 MAT2A MATN2 MBOAT2 MBOAT7 MCCC2 MCTS1 MCU MDH1 MDH2 MDK MEAK7 MECR MED17 MELTF MFAP2 MFF MFSD1 MFSD2B MICAL2 MICALL2 MICOS10 MICOS13 MID1IP1 MIEF1 MIF MINDY1 MINK1 MITD1 MLC1 MLEC MMRN1 MMS19 MOGS MPDU1 MPIG6B MPRIP MPZ MRC2 MRGPRF MRPL1 MRPL21 MRPL3 MRPL44 MRPL47 MRPL49 MRPS14 MRPS16 MRPS22 MRPS9 MSN MSR1 MST1 MT-CO2 MT1F MTCH1 MTCH2 MTDH MTHFD1L MTHFD2 MTOR MTPN MTTP MTX2 MVP MXRA7 MXRA8 MYADM MYCT1 MYDGF MYG1 MYH14 MYH7B MYL12A MYL6 MYLK MYO10 MYO1B MYO1C MYO1D MYO1E MYO6 MYO9B MYOF NAA10 NAA15 NAA35 NACA NADK2 NAGK NANS NAP1L4 NAPG NAPRT NARS1 NBEAL2 NCAM1 NCDN NCEH1 NCK2 NCKAP1 NCKAP1L NCLN NCSTN NDP NDUFA12 NDUFA6 NDUFA8 NDUFA9 NDUFB10 NDUFB11 NDUFB4 NDUFB5 NDUFB7 NDUFB9 NDUFS1 NDUFS2 NDUFS3 NDUFS7 NDUFS8 NDUFV1 NDUFV2 NECAP2 NECTIN2 NEDD8-MDP1 NEK6 NEK7 NEK9 NES NFKB2 NHERF1 NIBAN1 NIBAN2 NIPSNAP3A NME1-NME2 NME3 NNMT NNT NOG NOMO1 NONO NPC1 NPC2 NPEPPS NPLOC4 NPM1 NPTN NQO1 NRAS NRDC NRGN NRIP2 NSF NTMT1 NTN1 NTN3 NUCB1 NUCB2 NUCLEOLIN NUDC NUDT16 NUDT5 NUMB NUP93 OAS3 OAT OLA1 OLFML3 OMD OPA1 OPTN OR1M1 ORAI1 OSBP OSBPL8 OSTC OSTF1 OTUB1 OXA1L OXCT1 OXSR1 P2RX1 P3H1 P3H3 P3H4 P4HA1 P4HA2 P4HB PA2G4 PABPC1 PABPC4 PACSIN2 PACSIN3 PADI2 PAFAH1B1 PAFAH1B2 PAFAH1B3 PAICS PAK2 PALLD PALM2AKAP2 PAPSS2 PARK7 PARP4 PARVA PARVB PARVG PBDC1 PBLD PBXIP1 PC PCBD1 PCBP1 PCBP2 PCK2 PCLO PCMT1 PCNA PCNP PCOLCE2 PCYOX1 PDCD10 PDCD6IP PDE5A PDGFRA PDGFRB PDHA1 PDHB PDIA3 PDIA4 PDIA6 PDLIM2 PDLIM4 PDLIM5 PDS5A PDS5B PDXK PDYN PEA15 PEBP1 PECAM1 PEF1 PELO PEPD PEX11B PF4V1 PFDN1 PFDN2 PFDN5 PFKL PFKM PFN1 PFN2 PGAM1 PGAM2 PGK1 PGLS PGM1 PGM3 PGP PGRMC1 PGRMC2 PHB1 PHB2 PHGDH PHLDB1 PHPT1 PHYHD1 PI16 PI4K2A PICALM PIEZO1 PIGR PIGS PIK3CB PIK3CG PIK3R1 PIK3R4 PIP4P2 PITRM1 PKM PKN1 PLA2G4A PLAA PLAUR PLBD2 PLCB4 PLCD1 PLCD3 PLCG2 PLD3 PLEC PLEK PLEKHA7 PLIN3 PLIN4 PLOD1 PLOD2 PLOD3 PLP2 PLPP3 PLS3 PLSCR1 PLSCR4 PLTP PLXDC2 PLXNB1 PLXND1 PMM2 PMPCB PMVK PNPLA6 PODXL PON1 PON2 POR POTEF PPA1 PPA2 PPARD PPBP PPFIBP1 PPIA PPIB PPIC PPP1CB PPP1R12A PPP1R18 PPP2CB PPP2R1A PPP2R5C PPP2R5D PPP2R5E PPP3CB PPP4R1 PRAF2 PRAM1 PRDX1 PRDX2 PRDX3 PRDX4 PRDX5 PRDX6 PREP PRG4 PRKAB2 PRKACB PRKAR1A PRKAR2A PRKAR2B PRKCA PRKCB PRKCD PRKCQ PRKCSH PRKDC PRKG1 PRKRA PRMT1 PRMT5 PROC PROS1 PROSER2 PRPF38B PRPH PRPS1 PRPS2 PRPSAP1 PRSS23 PRTFDC1 PSAP PSAT1 PSD2 PSD3 PSEN1 PSMA1 PSMA2 PSMA5 PSMB1 PSMB10 PSMB2 PSMB5 PSMB6 PSMB8 PSMB9 PSMC1 PSMC2 PSMC3 PSMC4 PSMC5 PSMD1 PSMD13 PSMD14 PSMD2 PSMD3 PSMD4 PSMD6 PSME1 PSME2 PSTPIP2 PTBP1 PTCD3 PTER PTGES PTGES2 PTGIS PTGS1 PTMA PTN PTP4A2 PTPA PTPN11 PTPN12 PTPN23 PTPN6 PTPN9 PTPRA PTPRC PTPRG PTPRJ PTRHD1 PTTG1IP PTX3 PURA PVR PXDN PXN PYCR1 PYGL PZP QDPR QKI QSOX1 RAB10 RAB11B RAB11FIP5 RAB13 RAB18 RAB1A RAB21 RAB23 RAB27B RAB29 RAB2A RAB31 RAB34 RAB35 RAB37 RAB3C RAB3GAP2 RAB4A RAB5A RAB5C RAB6B RAB7A RAB8A RAB8B RABEP2 RABGAP1 RABGGTA RAC1 RACGAP1 RACK1 RAD23B RAI14 RALA RALB RANBP1 RANGAP1 RAP1B RAP1GAP2 RAPH1 RARRES2 RARS1 RASA1 RASA3 RASGRP2 RBBP9 RBP4 RCBTB2 RCN1 RCN2 RCN3 RDX RECQL REEP5 RELCH RELL1 RENBP RER1 RETN RETSAT RGCC RGN RGS10 RGS18 RGS6 RHOA RHOQ RHOT2 RIC8A RIDA RILPL1 RND2 RNF14 RNF213 RNH1 RNPEP RO60 ROCK1 ROCK2 RPE RPL10 RPL10A RPL11 RPL12 RPL13 RPL13A RPL14 RPL15 RPL17 RPL18 RPL18A RPL19 RPL21 RPL22 RPL22L1 RPL23 RPL23A RPL24 RPL26 RPL27 RPL27A RPL28 RPL3 RPL30 RPL31 RPL32 RPL34 RPL35 RPL35A RPL36 RPL36A RPL36AL RPL37 RPL38 RPL4 RPL5 RPL6 RPL7 RPL7A RPL8 RPL9 RPLP0 RPLP1 RPLP2 RPN1 RPN2 RPS10-NUDT3 RPS11 RPS12 RPS13 RPS14 RPS15 RPS15A RPS16 RPS18 RPS19 RPS2 RPS20 RPS21 RPS23 RPS24 RPS25 RPS26 RPS27L RPS28 RPS3 RPS4X RPS4Y1 RPS5 RPS6 RPS6KA2 RPS6KA5 RPS7 RPS8 RPS9 RPSA RRAD RRAGB RRAGC RRAS RRAS2 RRBP1 RSU1 RTCA RTCB RTN4 RTRAF RUSF1 RUVBL1 S100A1 S100A10 S100A11 S100A16 S100A2 S100A4 S100A6 S100B SAA2-SAA4 SAMD4A SAMD9 SAMM50 SASH3 SBDS SCAMP1 SCARB2 SCFD2 SCIN SCO1 SCP2 SCRIB SCRN1 SCUBE3 SCYL1 SDC2 SDC4 SDCBP SDF2 SDHA SDHB SEC11A SEC13 SEC14L2 SEC22B SEC23A SEC23IP SEC24C SEC24D SEC31A SEC61A1 SEC61B SEC62 SEC63 SEL1L SELENOF SELENOP SELP SEMA3C SEPTIN10 SEPTIN11 SEPTIN6 SEPTIN7 SERBP1 SERINC1 SERPINA3 SERPINA4 SERPINB1 SERPINB3 SERPINB8 SERPINB9 SERPINC1 SERPINE1 SERPINE2 SERPINF1 SERPINF2 SERPING1 SERPINH1 SESN1 SETD7 SFRP1 SFXN1 SFXN3 SGPL1 SGTA SH3BGR SH3GL1 SH3GLB1 SH3PXD2B SHMT1 SHMT2 SIRPA SKAP2 SKP1 SLC12A4 SLC12A6 SLC12A9 SLC16A2 SLC16A7 SLC1A4 SLC1A5 SLC25A1 SLC25A13 SLC25A20 SLC25A22 SLC25A24 SLC25A3 SLC25A4 SLC25A5 SLC25A6 SLC27A4 SLC2A3 SLC30A1 SLC30A7 SLC35B2 SLC38A1 SLC38A2 SLC38A3 SLC38A5 SLC39A12 SLC39A14 SLC3A2 SLC43A3 SLC44A1 SLC44A2 SLC4A7 SLC5A3 SLC6A9 SLC7A1 SLC7A11 SLC7A2 SLC7A5 SLC7A6 SLC9A7 SLFN14 SLIRP SLIT2 SLIT3 SLK SLMAP SMAD4 SMC1A SMC3 SMOC1 SMS SMYD5 SND1 SNF8 SNTB2 SNUPN SNX1 SNX12 SNX17 SNX3 SNX5 SNX6 SOD2 SOD3 SORD SPAG9 SPARC SPCS1 SPCS2 SPCS3 SPHK1 SPOCK1 SPOCK2 SPOCK3 SPON1 SPP1 SPP2 SPR SPRR3 SPTAN1 SPTB SPTBN1 SQOR SQSTM1 SRC SRGAP2 SRI SRM SRMS SRP54 SRP68 SRP72 SRPRA SRPX SRR SRSF7 SSBP1 SSR1 SSR3 SSR4 ST13 ST3GAL6 STAB1 STAT1 STAT5A STC2 STEAP3 STING1 STIP1 STK26 STK3 STK33 STK38 STK39 STOM STOML2 STON2 STRAP STRN STRN3 STT3A STT3B STX11 STX12 STX4 STXBP1 STXBP2 STXBP3 STXBP5 SUCLA2 SUCLG1 SUCLG2 SUGT1 SULT1A3 SUMO2 SUN2 SUPT5H SUSD1 SYDE1 SYK SYNCRIP SYNE2 SYNM SYTL4 SYVN1 TAF15 TAGLN TALDO1 TANGO2 TAOK3 TARS1 TAX1BP3 TBC1D13 TBC1D15 TBC1D17 TBC1D2 TBCB TBCE TBK1 TBXAS1 TCIRG1 TCP1 TECR TES TFRC TG TGFB1 TGFB1I1 TGFBI TGM2 THBS1 THBS2 THBS4 TICAM2 TIGAR TIMM44 TIMP1 TIMP2 TIMP3 TIPRL TJP1 TJP2 TKFC TKT TLN2 TM9SF4 TMED10 TMED2 TMED8 TMEM109 TMEM165 TMEM33 TMEM43 TMEM47 TMOD2 TMT1B TMTC3 TMX1 TMX3 TNC TNPO3 TNS1 TNS3 TNXB TOM1 TOMM22 TOMM34 TOMM70 TOR1A TOR1AIP1 TOR1AIP2 TOR1B TP53I11 TP53I3 TPBG TPD52L2 TPI1 TPM1 TPM2 TPM3 TPM4 TPPP3 TRAM1 TRAP1 TRAPPC2L TRAPPC3 TREML1 TRIM3 TRIO TRIOBP TRIP10 TRPM4 TRPV2 TSPAN14 TSPAN15 TSPAN32 TSPAN33 TSPAN4 TSPAN6 TSPAN9 TSPO TST TTC27 TTC7B TTLL12 TTYH3 TUBA1A TUBA4A TUBA8 TUBB TUBB1 TUBB3 TUBB4B TUBB6 TUBGCP3 TUSC3 TWF1 TWF2 TXLNA TXNDC12 TXNDC17 TXNDC5 TXNDC9 TXNRD1 TYMP U2AF1 UACA UAP1 UAP1L1 UBA1 UBA5 UBASH3B UBE2D3 UBE2L3 UBE2M UBE2Z UBLCP1 UBR1 UBTD2 UCHL1 UCHL3 UFM1 UGDH UGGT1 UGP2 UNC13D UPF1 UQCRC1 UQCRC2 UQCRFS1 UROD USO1 USP14 USP15 USP24 USP5 USP9X UTRN VAMP1 VAMP3 VAMP5 VAMP8 VANGL1 VAPB VARS1 VASP VAT1 VAV1 VCAM1 VCAN VCP VDAC1 VDAC2 VDAC3 VIM VKORC1L1 VPS11 VPS13A VPS13C VPS16 VPS18 VPS26A VPS36 VPS45 VPS4A VPS4B VPS50 VSIG4 VTA1 VTN VWA5A VWF WARS1 WASF2 WASHC4 WASHC5 WBP2 WDR1 WDR13 WDR77 WFS1 WLS WNT5A WNT5B XPO1 XPOT XRCC5 XRCC6 YARS1 YBX1 YES1 YKT6 YPEL5 YWHAE YWHAG YWHAH YWHAQ YWHAZ ZMPSTE24 ZNF185 ZYX ZZEF1

Column: media-1.xlsx-DAPs_each_EV_subpopulation-Proteins_up_in_HS_vs_other_groups_and_down_in_RRA
Genes (30): ASNS COXFA4 DDX3Y DNAJC5 LRPPRC MDH2 NDUFA12 NDUFA6 NDUFA8 NDUFA9 NDUFB10 NDUFB11 NDUFB5 NDUFB7 NDUFB9 NDUFS1 NDUFS2 NDUFS3 NDUFS7 NDUFS8 NDUFV1 PDHA1 RTN4 SDHB SFXN1 SLC25A22 SLC25A5 SLC4A7 UQCRFS1 VDAC1

Column: media-1.xlsx-DAPs_each_EV_subpopulation-Proteins_down_in_HS_vs_other_groups_and_up_in_RRA
Genes (31): ABI3BP ADAMTS1 ALAD ANO6 APOE C1QA C1QC C4A C4B CSK CTHRC1 EMILIN1 FBLN1 FERMT3 FGL2 FHL1 GCLM GSN HTRA1 ITGA6 LTF OLFML3 PLXDC2 PRKG1 PSMB9 RSU1 S100A4 SLC43A3 SLIT2 SYTL4 VASP

Column: media-1.xlsx-DAPs_each_EV_subpopulation-Proteins_up_in_SU_vs_other_groups_and_down_in_RRA
Genes (8): ASNS CNTN1 KIAA0513 NDUFA6 NDUFS1 PDHA1 PRKCD STXBP1

Column: media-1.xlsx-DAPs_each_EV_subpopulation-Proteins_down_in_SU_vs_other_groups_and_up_in_RRA
Genes (45): AK1 ANO6 ANXA2 BAG3 BDH2 C4B COMT COTL1 CSRP1 ERBIN ERLIN2 FAM114A1 FERMT3 FHL1 FLNC GJA1 HNRNPF HSPB1 HTRA1 IQGAP1 ITGA6 ITGB1 KIF13B LIMA1 LMNA MAP4 MSN NQO1 PBXIP1 PDLIM5 PHGDH PLEC PSAT1 PSMB9 PTBP1 RSU1 S100A10 S100A11 S100A6 SLC43A3 SYTL4 TRIP10 VASP VIM YBX1

Column: media-1.xlsx-DAPs_each_EV_subpopulation-Proteins_up_in_UC_vs_other_groups_and_down_in_RRA; media-2.xlsx-UC-Up-BP-Genes; media-2.xlsx-UC-Up-MF-Genes
Genes (7): ASAP1 CORO1A NDUFB4 PRKCD SLC2A3 TTYH3 WBP2

Column: media-1.xlsx-DAPs_each_EV_subpopulation-Proteins_down_in_UC_vs_other_groups_and_up_in_RRA
Genes (71): ABHD14B ABI3BP AHNAK AK1 ALDH1L2 ANP32B ANXA2 ANXA5 BAG3 BDH2 BLVRB CAPN2 COL11A1 COMT COTL1 CTSZ DAB2 ERLIN2 FABP5 FAM114A1 FBLN1 FGL2 FLNB FLNC GCLM GJA1 GNG12 HSPB1 IQGAP1 ITGA7 LCP1 LGALS3 LIMA1 LMNA LTA4H LTF MAP4 MSN NEK7 NQO1 OLFML3 PALLD PARVA PBXIP1 PDLIM4 PDLIM5 PGM3 PHGDH PLCD1 PLEC PLIN3 PLP2 PLSCR4 PLXDC2 PRDX1 PSAT1 PTBP1 RNF14 S100A10 S100A11 S100A4 S100A6 SQSTM1 TIMP2 TNS3 TSPO UTRN VAT1 VIM WLS YBX1

Column: media-1.xlsx-Hub_genes-symbol
Genes (10): MDH2 NDUFB10 NDUFS1 NDUFS2 NDUFS3 NDUFS8 NDUFV1 PDHA1 SDHB UQCRFS1

Column: media-1.xlsx-miRNA-Unnamed_17
Genes (66): AHR AR ARNT CREB1 CTCF CUX1 E2F1 EGR1 ESR1 EWSR1 FOS FOXO1 GABPA HNF1A HNF4A HOXA9 JUN KLF12 MAX MDH2 MEF2A MEIS1 MXI1 MYC NDUFB10 NDUFS1 NDUFS2 NDUFS3 NDUFS8 NDUFV1 NFE2L1 NFIC NFKB1 NFKB2 NFYA NR2F2 PAX5 PAX6 PDHA1 POU3F2 PPARA PPARD PPARG REST RFX1 RORA RREB1 SDHB SP1 SPI1 SRF STAT1 STAT2 STAT3 STAT4 STAT6 TAL1 TCF4 TFAP2A TGIF1 TLX2 TP53 UQCRFS1 USF1 YY1 ZEB1

Column: media-2.xlsx-HS-Up-MF-Genes
Genes (11): LRPPRC MDH2 NDUFS7 PDHA1 RTN4 SDHB SFXN1 SLC25A22 SLC25A5 SLC4A7 VDAC1

Column: media-2.xlsx-HS-Down-KEGG-Genes
Genes (11): ALAD APOE CSK FHL1 GCLM GSN ITGA6 PRKG1 PSMB9 SLIT2 VASP

Column: media-2.xlsx-HS-Down-MF-Genes
Genes (16): ADAMTS1 ALAD ANO6 APOE CSK GCLM GSN HTRA1 ITGA6 LTF PRKG1 S100A4 SLC43A3 SLIT2 SYTL4 VASP

Column: media-2.xlsx-SU-Up-KEGG-Genes
Genes (5): ASNS CNTN1 PDHA1 PRKCD STXBP1

Column: media-2.xlsx-SU-Up-BP-Genes
Genes (6): ASNS CNTN1 NDUFS1 PDHA1 PRKCD STXBP1

Column: media-2.xlsx-SU-Up-CC-Genes
Genes (6): CNTN1 NDUFA6 NDUFS1 PDHA1 PRKCD STXBP1

Column: media-2.xlsx-SU-Down-KEGG-Genes
Genes (19): AK1 BDH2 C4B COMT ERBIN FHL1 GJA1 HSPB1 IQGAP1 ITGA6 ITGB1 LMNA MSN NQO1 PSAT1 PSMB9 TRIP10 VASP VIM

Column: media-2.xlsx-SU-Down-MF-Genes
Genes (24): ANO6 ANXA2 BDH2 COMT CSRP1 ERLIN2 GJA1 HSPB1 HTRA1 IQGAP1 ITGA6 ITGB1 LIMA1 NQO1 PDLIM5 PSAT1 PSMB9 PTBP1 S100A6 SLC43A3 SYTL4 VASP VIM YBX1

Column: media-2.xlsx-UC-UP-CC-Genes
Genes (5): ASAP1 CORO1A NDUFB4 PRKCD SLC2A3

Column: media-2.xlsx-UC-Down-KEGG-Genes
Genes (27): AK1 ALDH1L2 BDH2 BLVRB CAPN2 COL11A1 COMT CTSZ DAB2 FABP5 GCLM GJA1 GNG12 HSPB1 IQGAP1 ITGA7 LTA4H MSN NEK7 NQO1 PGM3 PLCD1 PRDX1 PSAT1 SQSTM1 TSPO VIM

Column: media-2.xlsx-UC-Down-MF-Genes
Genes (38): ALDH1L2 ANXA2 ANXA5 BDH2 CAPN2 COMT CTSZ DAB2 FLNB GCLM GJA1 GNG12 HSPB1 IQGAP1 LCP1 LGALS3 LIMA1 LTA4H LTF MAP4 NQO1 PALLD PARVA PGM3 PLCD1 PLP2 PLSCR4 PSAT1 PTBP1 RNF14 S100A4 S100A6 SQSTM1 TIMP2 TSPO UTRN VIM YBX1

Column: media-2.xlsx-data-genes
Genes (13): ADCYAP1 BDNF C1QA C4A C4B CAMK4 GNG3 HLA-DRA HLA-DRB1 ITGB2 MSR1 PLCB1 SST
